Paper: PMC7538340
Source: Rummagene, which extracts columns of genes from supplementary tables. Genes are given as human symbols even where the study used another organism, and not in the table's order.

Column: S1751731120001020sup001.docx-0-Genes
Caption: click here to view supplementary material
Genes (7): ELOVL2, ELOVL5, FADS1, FADS2, FAS, HMGCR, LPL
